Paper: PMC9500012
Source: Rummagene, which extracts columns of genes from supplementary tables. Genes are given as human symbols even where the study used another organism, and not in the table's order.

Column: 41467_2022_Article_32940.nxml--Protein
Caption: state, can populate two condensed states, the liquid-like droplet state and the solid-like amyloid state4,**1**  Examples of currently known diseases associated with aberrant protein condensationIRAK4MYD88FASFUSTDP-43HNRNPA1TIA1UBQLN2CHCHD10TAUHNRNPDLHTTHSPB3UTXMATR3SPOPMECP2FLGSYNGAP1VCPSQSTM1MYO7AMYO7BSETXDDX3XRBM20M2-1PTPN11KEAP1
Genes (28): CHCHD10 DDX3X FAS FLG FUS HNRNPA1 HNRNPDL HSPB3 HTT IRAK4 KDM6A KEAP1 MAPT MATR3 MECP2 MYD88 MYO7A MYO7B PTPN11 RBM20 SETX SPOP SQSTM1 SYNGAP1 TARDBP TIA1 UBQLN2 VCP
